Paper: PMC10844111
Source: Rummagene, which extracts columns of genes from supplementary tables. Genes are given as human symbols even where the study used another organism, and not in the table's order.

Column: mmc1.xlsx-T-DAM_vs_F-DAM-GeneName
Genes (155): ACAA1, NUDT21, CAPN1, CYP7B1, DHX15, KPNA3, MRI1, AP2A1, RPL22, DCDC1, PDIA4, CYFIP1, EIF3D, F11R, CCT5, TMED9, NMT2, PLPBP, TXNDC5, MYO9B, SPRYD4, HUWE1, PSMD5, DYNC1LI1, LGALS1, TLR3, IGLL5, PDLIM7, MYL5, ADSL, SNRNP200, ERMP1, ARF5, AP2B1, AP3M1, CKB, AHCYL1, THYN1, PISD, COMMD7, UBE2D1, PICALM, NIBAN1, LYPLAL1, COX4I1, DPYSL3, USP5, AKR1C3, PTPMT1, KPNA4, C16orf96, VPS4A, CCT4, NTN4, PSMB4, PSMD6, DDOST, P3H1, RHOBTB3, HP, RARS1, RAB27A, DYNLT1, C1QC, YWHAH, PRKAR2A, HSP90B1, PSMD13, WWOX, SPTLC2, NSDHL, YWHAG, CCT3, ARCN1, CD36, LPCAT3, CNIH4, NPM1, CRAT, ARHGEF7, SYNM, NDUFA13, DDX1, ARHGEF12, MYO1H, MCTS1, FGF1, AKR1C1, PLOD2, UGGT1, GPX3, VCL, PRDX1, ADGRL4, ABCC1, KLC1, IBA57, ACTR1A, H6PD, TPM3, CCT2, COX7A2, NAMPT, PSMD2, PA2G4, AGK, MVP, MFGE8, KDSR, USO1, ILF3, UBA1, NRAS, UNC45A, COMMD4, RP2, DDT, RETREG3, HSDL2, ADD3, ILF2, BST1, EOGT, RPS14, DGAT2, HDAC6, MLKL, ACLY, NRM, GBF1, RAB29, EIF2S1, GPAA1, ATP1B3, RECQL, HADH, LAP3, VPS52, IARS2, SUCLA2, ABCA8, STEAP2, AP1B1, PARP1, ALDH9A1, ACTR3, PLOD1, PTPRA, HEPACAM, SSBP1, MRC2, MTCH1, ARPC3, TBXAS1, ACTN1

Column: mmc2.xlsx-Sheet1-Gene_names
Genes (16): COL12A1, COL3A1, COL1A2, COL1A1, COL6A3, COL6A1, COL6A2, COL14A1, COL5A2, COL18A1, COL6A6, COL16A1, COL4A1, COL5A3, COL4A2, COL15A1
